Paper: PMC3527596
Source: Rummagene, which extracts columns of genes from supplementary tables. Genes are given as human symbols even where the study used another organism, and not in the table's order.

Column: pone.0052617.s001.docx-0-Paralogs
Caption: such as protists and ciliated protozoans were retrieved from Genbank, Uniprot, Ensembl, and JGI (**Table S1**)  List of protein sequences used for phylogenetic analyses.(DOCX)  Click here for additional data file
Genes (11): ATP4A, GABRA1, ATP2C2, CLCN2, ATP2A2, ATP2B1, ATP2C1, ATP1A1, ATP2A3, SMN1, ATP2A1
